Paper: PMC9198488
Source: Rummagene, which extracts columns of genes from supplementary tables. Genes are given as human symbols even where the study used another organism, and not in the table's order.

Column: fcell-10-885133.nxml--Gene
Caption: RNA modification enzyme inhibitors have shown potential inhibitory effects in a variety of cancers (**Table 2**)  The potential drugs applied in the treatment of breast cancer based on the RNA modificationMETTL3-METTL14METTL3ALKBH5FTONSUN2YBX1
Genes (18): FTO, RBM15, IGF2BP3, METTL14, ZC3H13, METTL3, CBLL1, VIRMA, CTU2, NSUN6, ELP3, IGF2BP2, YTHDC2, CTU1, ALKBH5, DKC1, WTAP, NSUN2

Column: fcell-10-885133.nxml--Target_regulators
Genes (5): NSUN2, ALKBH5, YBX1, METTL3, FTO
